Source: Rummagene, which extracts columns of genes from supplementary tables. Genes are given as human symbols even where the study used another organism, and not in the table's order.

Genes (36): HS6ST1, AXL, SEMA3A, GNRHR, TACR3, GLI3, TAC3, LEPR, PROK2, SEMA7A, KLB, RAB3GAP2, FEZF1, FGFR1, IGSF10, GLCE, SRA1, RNF216, SOX10, KISS1, CCDC141, NSMF, DMXL2, PNPLA6, SOX2, CHD7, GNRH1, AMH, SPRY4, DCC, IL17RD, PLXNA1, RAB3GAP1, WDR11, OTUD4, PROKR2
Column: v2.xml-Table_2-Gene

Genes (17): KLB, GLI3, LEPR, IL17RD, WDR11, NSMF, IGSF10, PLXNA1, PROKR2, RAB3GAP2, CHD7, SEMA7A, SPRY4, TACR3, GNRHR, FGFR1, DCC
Column: v2.xml-Table_3-Gene

Genes (17): SOX2, FEZF1, RNF216, SEMA3A, AXL, AMH, TAC3, HS6ST1, DMXL2, RAB3GAP1, SOX10, PROK2, GNRH1, GLCE, SRA1, PNPLA6, OTUD4
Column: v2.xml-Table_3-Gene_1

Paper: PMC12819876
